Paper: PMC12208900
Source: Rummagene, which extracts columns of genes from supplementary tables. Genes are given as human symbols even where the study used another organism, and not in the table's order.

Column: 41375_2025_2609_MOESM1_ESM.pdf-0-Gene
Genes (22): ZRSR2, EZH1, PHF6, BCORL1, GNB2, KDM6A, EZH2, SIRT1, CEBPA, SETD1B, SETD2, IKZF1, SF1, DNMT3A, CDKN2A, RUNX1, UBE2A, ETV6, BCOR, PAX5, PRPF8, GNB1

Column: 41375_2025_2609_MOESM1_ESM.pdf-0-Gene_1
Genes (39): CBLB, PDGFRA, FLT3, GATA1, CREBBP, TET2, CSF3R, IDH2, MCL1, U2AF1, BCL2, JAK3, TP53, SETBP1, JAK1, SRSF2, JAK2, SF3B1, CBL, KIT, NRAS, SMC3, KRAS, PTPN11, MPL, ATRX, PTEN, IDH1, NOTCH1, NF1, GATA2, NPM1, WT1, ASXL1, FBXW7, BRAF, CRLF2, EP300, ABL1
